Source: Rummagene, which extracts columns of genes from supplementary tables. Genes are given as human symbols even where the study used another organism, and not in the table's order.

Genes (737): GGT7 ABCC6 SLC31A1 GGTLC3 EPHX1 MYO18A NR3C2 VCP DDC MAPT CHKB PRLHR RXRA CPT2 NPFFR2 GABRA3 PRR5L ITGA9 PARP11 MGLL S1PR1 CACNB4 ITGA5 HARS1 ABCB5 ABCC11 HRH1 GRM5 ADRB2 GPC3 SSTR4 SLC15A2 PRKD1 HSPA14 DCK CHRNA2 LRP2 GALT VLDLR MMP28 NCAM1 DPP4 CASP10 CHRM5 SLC44A1 NRP2 HRH2 ITGB5 AGER PIK3C2A SARS2 PTGDS PIK3C2G MUC16 GABRA5 GHR COMT ALPP SLC6A1 NTSR1 EPHX2 PTGIR PTPRC AKT1S1 GABRP SLC36A4 PTDSS2 HTR3B SLC29A2 SLC16A1 CA4 TNFRSF8 MYH4 MGST3 PTGER2 CACNA1B SLC16A5 PCNA PTK2 PARP4 LRP1 GRIN2C TNFRSF4 TRPC5 HSD11B1 MYH10 GPER1 ITGB1 GSTZ1 GRIN3A MCAM TRH SLCO2B1 CHRM2 P2RY12 PRLR MMP23B MYO9B ABCB1 BCHE ACE SLC16A10 TNFRSF10B HSPA9 CHRM4 NDUFV3 GABRA6 TGFB2 PRKCG PDE4B VIPR1 GRIN2B PRKCI TARS2 SELL FARS2 SLC6A9 MMP24 ITGA3 TNFRSF25 MMP15 HSPA12B NDUFA10 CAMLG FN1 NTRK1 SLC16A2 CD36 MC4R MYO1F HTR1A TNFRSF18 MAP2K2 P2RX6 GSTA4 DARS1 GABRB1 P2RX2 ITGA1 SLC2A1 CYP4F3 KLK3 CACNA1D MYO1B NELL1 TNFRSF19 GSTO1 CD22 SLC7A11 SLC16A3 GRIA2 SLC16A14 PTK7 P2RX5 P2RX4 GRM1 HSPA4 GSTK1 CXCL8 SLC22A13 GPA33 PRKCQ TNR TNFRSF1B ADORA2B PIK3C2B CASP8 GRIK1 HRH3 NDUFS7 VDR ABCC5 SLC7A10 IL2RB SLC16A9 STEAP1 LGALS3 P2RX1 OGFRL1 ALDH1A1 NARS1 CACNA1C ABCC8 NRP1 MYH13 P2RX7 ASGR1 TCN2 ALCAM F3 TNFRSF11A NDUFB8 NDUFA5 CEACAM19 SLC44A3 MUC5AC FA2H SLC16A11 HDAC2 TGFB1 PTCH1 ZC3HAV1 RICTOR PRKAR1B PTGS2 PRKAR2A MYO7A GRK3 MYO5C ABCG2 CD68 PARP10 FOLH1 ILF3 GSTM3 ADORA3 MTOR GRM2 IRAK4 HSPA4L MCHR2 TYMP PRKCZ SLCO5A1 GABRA4 MAPK1 OPRD1 FTH1 PRKCH NPY5R INSR RARA AOC3 MYH14 CASK MYO16 WDR48 KRT16 MUC20 HTR6 MLST8 GRIK2 GFAP CACNB1 MYO1E RXRB TYMS UCK2 DRD2 P2RY4 PRKD2 CYP11B1 HTR2C CHRNA7 NOS2 ABCC12 STS GRPR KRT7 PRKCE NT5E PRKAR1A NTRK3 GSK3B ASGR2 PNOC CD274 NTSR2 CYP4A11 TTI1 SLC36A1 HCRTR1 CD5 GSTM2 OPRK1 NDUFS1 SIGMAR1 DRD4 P2RY11 SLC18A2 CPNE4 PLA2G4A CHRNA4 TERT HP TNXB PARP9 MAP2K1 CHRM3 PPP2R3B CUBN NDUFA6 AARS2 CHRNB2 SLC44A5 ADCYAP1R1 SLC6A12 GGT1 IL13RA2 GRIA4 GRIN1 ITPR2 HTR4 ADRA1B PARP14 TUBB3 PDE4C ITGA8 CDH1 P2RY2 MAOB PRR5 IFNGR2 ADRA2A MT-ND3 TNN GRIN3B BRD2 SLC16A6 LPO PPARA IGF1R ENPP2 CKM NLRP3 MGST1 GSAP RYR3 AR CD44 APLNR ATP7B HTR1F SLC2A4 LRRK2 ALK SLC16A12 SLC6A2 DCAF6 PTGS1 MYH9 AVPR1A ALAD EPHB4 TAB1 AGT MYO10 CA2 GABRQ MC2R ITGAV MYO1C ENPP1 MPO CHRNA3 CTSL CHRNB1 TRAP1 KCNA3 SLC3A2 TF SLC1A5 MYO19 IL2RG SSTR3 HK1 MET VEGFB HDAC6 SSTR1 LPL CCR1 ANPEP SLC43A3 ITGAL SDC1 ATP1A3 TARS1 DRD5 PDGFRA HSPA2 CGB7 CD38 GRIA3 MYO5A CLN6 ADRB3 ITGB4 CTSB NTRK2 CEACAM5 MYO1D MYO15B MUC12 ATP6AP2 MRC2 CHRM1 FTL SCARB1 AAK1 PIK3CA CACNB3 CD8A ACAT1 TNFRSF14 CD163L1 HTR7 TNFRSF11B ATP5F1A FGF2 OPRL1 CASP3 CD37 GABRB2 PIK3CD CACNG8 SLC2A5 FLRT1 CACNA1S MYO1A ADAM17 TNC ABCC2 GSTO2 TNFRSF13B ITGA2B PPARD HTR3E ESR1 ERBB2 ATP5F1C CYSLTR2 FAS VIPR2 HIF1A SNCA HTR3A MCHR1 GSTP1 FGFBP3 KL SLCO4A1 TLR4 FIBCD1 FGFR1 PRKCD SPON2 SLCO2A1 ITGA2 SLC22A5 TCN1 TRPV1 GRIA1 TGFB3 GABRG2 SLCO4C1 P2RX3 HTR1B CTSK IL1R1 FGFR2 PDE4A OGFR CPT1A MAOA SSTR5 MBP PARP2 PTGDR2 HARS2 PARP8 CD4 TELO2 LTB4R NDUFA7 P2RY1 SLC7A6 LOC102724197 CPT1B NPFFR1 MYH8 CYSLTR1 CSPG4 HTR1D KRT81 SLC6A4 ADRA2C GUSB CPT1C SLC47A1 PTGER3 NPY1R EZH2 PROM1 TIE1 DRD1 FAAH BRD4 PRNP NECAB2 CLEC14A PRKAR2B MYH7B MYO7B MYO9A TNFRSF1A GRIN2A KRT33A ANTXR1 PDGFRB GZMB MC5R PCYT1B SLCO1C1 ESR2 GSTM4 HTR5A SLC29A4 C3 SLC22A7 ITGA4 PSCA CYP4F2 IFNAR1 SLC29A1 CYP11B2 CACNA1A NDUFA11 RYR1 CRHR1 MMP11 HTR1E RXRG GSTM5 ICAM1 AQP4 MUC19 HSPA5 PRDX1 IFNGR1 B3GAT1 LMNA HK2 GGT5 GRM7 GRM3 HNRNPA2B1 MUC1 CD52 CACNA2D2 TAX1BP3 NISCH HDAC1 HSPA13 LAT MYO6 HSPA12A GABRG3 MME TNFRSF10D EDA2R AHR ATP1B1 NDUFV1 EDNRB SLC16A7 SV2A CD200R1 ITPR1 ITGAM ITGA11 CD40 ELANE FLT1 IL6R TACR1 PKN2 NDUFA9 PRKCA FGFR3 F7 GABRE CASP4 SIRT1 ITGA7 CCKAR P2RY6 OPRM1 PDE10A ADRB1 ABCC1 PLAT ERBB3 TDO2 HTR2A NOD2 NDUFS6 ABCC10 NR1H2 SSTR2 ROS1 NPY2R KIT NDUFB5 ITGB7 PCSK6 IDH1 MYO5B PARP12 MUC5B SRD5A1 ITGB8 TSPO FSHR KRT86 ADORA1 PTGFR LTBR ATP1A2 PRKCB SLC44A2 EPRS1 TK2 MMP17 GRM8 GABBR2 BCL2 IL1R2 CTSS GRM4 PDE4D CACNA2D1 MMP16 CACNA1F PTAFR CIP2A CALCRL GCK CYP1B1 PARS2 FFAR1 ADRA2B MDM2 PTDSS1 ACHE DLL4 ITGAX CXCR1 EPOR TGFA CR2 CD33 GABRR2 HMGCR L1CAM ABCC9 KRT14 SLC5A3 MAPKAP1 SLC28A1 MYH15 KRT73 PRKACA ABL1 CSNK1A1 MYH3 PARP1 NDUFS2 SLC22A6 NDUFB11 ACP3 HRH4 NR1H3 SLCO1A2 CASP1 HCAR3 PARP6 CCKBR ATP1A4 ADRA1A KISS1R GLUL TIPARP ABCC3 CSF1R TNFRSF21 MED29 CRHR2 OVGP1 RPTOR HDAC3 ENG MYO18B MYO15A GABRB3 SLC28A3 GABRA2 TNKS SFTPD ATP1B2 GABRD CNR1 AARS1 SARS1 SLC22A9 MTNR1B GNRHR ITGA6 GARS1 PGP PDE2A ITGB2 EGFR FAP PGF GC GABRA1 DEPTOR PDE5A CACNB2 PKN1 VEGFA MMP2 EPHX4 ST3GAL5 VEGFD HLA-DRA S1PR2 TFRC FGF1 NOS1 GABRG1 CASP7 P2RY8 MMP14 MRGPRD MYH1
Column: 43856_2026_1749_MOESM4_ESM.xlsx-Sheet1-Unnamed_1

Genes (23): VLDLR PKN2 GRIA1 GSK3B SLCO2A1 TGFB2 CUBN NR3C2 TIE1 EDNRA BCHE PTK2 CACNA1D PGR CYSLTR1 ITGA5 F13A1 SLCO4A1 PDE5A APLNR EMCN MYO1B ANTXR1
Column: 43856_2026_1749_MOESM5_ESM.xlsx-Sheet1-Unnamed_1

Genes (9): TUBB8 CTLA4 TUBB4A RET TEK ITK BRAF FKBP1A LCK
Column: 43856_2026_1749_MOESM6_ESM.xlsx-Sheet1-Supplementary_Data_9_full_list_of_Imageable_genes_positively_co-expressed_with_indirect_imageable_drug_targets_in_TCGA_renal_cell_carcinoma_patients

Genes (146): CD27 SHBG CTLA4 KCNA3 GABRG3 KRT26 ITGB2 CD52 PRLHR PIK3C2B ATR PDE2A EDNRB PTGDS MYO1F SLC5A5 CHRNB2 CD8B EMCN SLCO2A1 PDE4D TNFSF13B CCR8 AAK1 S1PR1 PIK3CA MMP26 DRD2 SELL GABRG2 CKM ADRB3 NOS3 PIK3C3 KRT15 CHRM3 KRT35 HSPA4L CRHR2 CCR5 ITGA9 TIFAB CGB5 NRP1 CYSLTR1 CACNA1A PPARA PTK2 GSTT4 MYO15A PARP14 MYH16 CHRNG ATP1A4 CGB2 APLNR ABCB5 CD8A KDR TRH GALR3 CALCRL ITGB7 HTR3D GRK3 CD74 TNFRSF1B P2RY8 FGFBP3 CEACAM20 SFTPA1 SLC28A2 SLC36A3 PECAM1 PRR5L MCHR2 GUCY2C GABRA6 SSTR3 TNKS HLA-DRB1 CD200R1 FLT4 LPO NOD2 MUC22 IL2RB CLEC14A RICTOR PKN2 FASN KRT33A PIK3CD KRT24 CEACAM21 PIK3C2A SLC6A14 HRH4 CD4 GABRA1 PTPRC ITGA1 EPHB4 GRM6 CD37 MYO1G CD5 NPFFR2 PDCD1 NOS1 ITGA2B PRKCB HTR3C ITK OPRD1 ENG CD38 KRT5 MC5R PRKCH OPRM1 MUC19 CEACAM16 MYH7 CD33 GABRB1 PTGER4 HSPA12B MYO9A LCK PARP15 PIK3CG TIE1 FLT1 SLC44A2 CXCR3 GABRR3 ITGA4 MYO9B HLA-DRA ITGAL CASP1 IL2RG BRDT TNKS2 KRT4
Column: 43856_2026_1749_MOESM6_ESM.xlsx-Sheet1-Unnamed_1

Genes (698): KCNJ11 NISCH NDUFB10 PDE1A ITK TTR NDUFAF4 PGA5 MME IL2RA OXTR TPO CYP11B1 IGF1R GLRB CDK6 ACE NDUFS1 PDE6H PDE6A HTR2B PTGFR FCGRT NDUFA5 KCNH7 GABBR2 NDUFA13 C1R GRIK4 HDAC3 GABRA6 PDE2A TYR KCNQ4 CA4 LEPR ANGPT2 IL17A PDE5A LYN HCN2 P2RX3 SSTR5 FLT3 HCRTR1 FSHR TACR1 KCNH8 KCNA7 PCSK9 CALCRL ADRA2A SLC6A4 POLE THRA PIK3CA ADRA1A VDR FXYD2 IL6ST CFTR TYMS GNRHR COXFA4 ATP4B PTK2 TNFRSF17 TLR7 SCN9A RXRG GRIK5 GABRP PDE4C SCN1A NPR2 PSMB2 FGFR4 PTGS2 DHODH GLRA1 NDUFA1 CNR1 SELP IL2RB GRIN2A OPRK1 CACNA1H TRPA1 BTK GRIN2D SSTR3 CALM1 SCNN1G TRPV1 MAOB NDUFB11 EDNRB MT-ND4 CACNA2D2 COMT MET CD79B TOP1MT GRIN3A CD33 PDCD1 FCGR1A GABRB1 CD80 VEGFA RXRB HTR3A HDAC5 C5 CD22 ATP1B3 KCNG2 CHRNA3 RRM2 SLC6A3 P2RY2 HDAC2 MSTN SLC22A12 CCKBR ITGB2 HDAC9 DPYD DNMT3A CHRNG ANO1 HTR4 GPR55 HAO1 ABCA1 PRKAA1 RAF1 S1PR4 GABRA5 GUCY2C PTGIR EGLN1 ACLY CD19 ADH1B ATP1A3 FYN SCN4A ERBB4 CLCN2 BDKRB2 GABRA3 IL12A BCL2 TOP1 TUBB2B GABRB2 CD2 GABRA2 NDUFA11 CD3D MT-ND3 RYR3 IL23A ABAT NDUFA8 HDAC11 PDE4A EZH2 ODC1 ADORA2A DDC C5AR1 MC2R C1S HDAC7 FNTB ADRA2B TPH1 JAK3 IFNAR1 SCN10A CACNA1I TPSAB1 ERBB2 ADORA1 CRBN GRIK2 VEGFB CALM3 ESR2 CYP3A5 HCAR2 GUCY1A2 TUBB6 EGLN3 MC4R KCNG1 NDUFB7 MT-ND1 ALOX5 SCN8A NDUFC2 GRIN2C EGLN2 IDH1 PDE6C EPHA2 NDUFAF2 PNP ATP1B1 CHRNE KCNH2 NDUFB5 AVPR1A FLT4 VWF ALDH2 CHRM3 CA13 CD274 AMY2A OPRD1 APOC3 MT-ND4L KCNA2 PTGDR CA3 S1PR1 NDUFA10 ADRB3 PPARA KCNF1 IL5RA TUBB3 NDUFB4 SLC22A8 KCNH5 CTSL AVPR1B LAG3 CACNA1G PTGER1 BCR NDUFV2 SLC9A3 GABRE SRD5A2 SLC6A1 GABRQ CA14 KLK3 PARP2 CCR4 ANGPTL3 EPOR NDUFV3 TUBB8 CALCR MAP2K2 SLC22A11 TYK2 HSD3B2 KCNA4 FES HCK F2 NECTIN4 NOD2 GABRG3 CACNA2D1 PGR GAA MAPT NGFR CALM2 IL6 KCNC2 CYP3A43 ESR1 PDE1C SMO ADRA1D CD86 IL5 FLT1 GSK3B GABRG2 HDAC10 PDGFRA CALCA GART NTRK2 GABRD ITGB3 PDE6G TEK SCN2A SLC12A2 P2RY12 KCNQ1 HTR1D PNLIP IFNG CRHR1 NDUFAF1 JAK1 SCN7A GRIK1 SV2A KCNS2 NDUFS7 DRD3 SIGMAR1 PTGER4 PRKCD HCN4 KCNC3 NDUFA7 TUBB4A TNFSF11 IFNAR2 LIPF SSTR1 F3 SLC5A2 DMD HBA1 HCN1 CA6 SSTR4 CHRM4 ABCC9 TRPM8 NR1H4 KCND1 DIO1 HCN3 GLA TSHR CA9 KCNQ5 KCNC4 ADRB1 HRH2 SCTR NDUFB3 LHCGR CHRNB1 CYSLTR1 HTR1B CSF3R AGTR1 NDUFA3 NDUFV1 F2R SLAMF7 KCNC1 CA12 NDUFS4 SLC5A1 THRB GRIA4 PKLR CCR5 TOP2A CSF1R GRIK3 C3 CYP19A1 CD4 CACNA1S BCHE PSMB1 KCNH6 PDE8A HDAC1 GUCY1B1 KDR KIT CHRNA1 JAK2 SLC12A3 HDAC6 ROCK2 SNAP25 MOCS1 CCKAR CHRM5 TXNRD1 ACHE MTOR ITGB1 CA7 EPAS1 ERBB3 CHRND TUBB IL11RA VKORC1 ATP1B2 HTR2A ABCC8 PIK3CG SOST PAH DGAT1 CA5B RAMP2 TNFSF13B KCNS3 PTGER3 HPD IL12B RARA ALAS1 SLC22A6 SCN3A GSR ADRA1B HTR1A HTR7 NDUFB6 PDE8B NDUFS2 KCNA3 KLKB1 OPRM1 ADRA2C MTTP MAOA CA5A SLC10A2 FGFR1 MT-ND5 MS4A1 NDUFA6 IL1B PLG CD3G PARP3 PDE3B MGAM CYP2D6 IL17F IL4R S1PR3 GBA1 NDUFB2 SLC6A2 CYP3A7 FGF23 AVPR2 FGFR2 GHRHR GABBR1 PGF XPO1 TSLP NDUFA9 KCNA6 MYH7 MTNR1B GRIA2 IMPDH2 HDAC8 HLA-A ELANE PDE7B CYP17A1 GHSR ALDH5A1 GRIA3 COXFA4L2 APP NFKB1 RARG KCNK18 UMPS KCNS1 IL17RA GABRG1 TOP2B AKR1B1 SSTR2 IMPA1 MC1R KCNA1 KCND2 FNTA CSNK1E AR IL1RAP NR3C1 NDUFS5 GLP1R SLC10A1 CSF2RB PRSS1 TNFRSF8 CD38 CACNA1D GCGR PDGFRB POLA1 PARP1 CPS1 PMEL KCNMA1 PDE1B IL3RA GGCX ABL1 NDUFB8 IL13 GHR MTNR1A PDE4D PPIA GSK3A FGFR3 EGFR NDUFB9 PDE3A NDUFS3 DNMT1 GRIN1 GPR119 PDE6B CYP3A4 IGF2R CD52 NDUFS6 FOLR1 NTRK1 PTH1R TNNC1 RARB KCNH4 TH HMGCR CHRNB2 KRAS KEAP1 NDUFA12 PPAT S1PR5 NDUFAF3 KCNQ2 KCNH3 TAAR1 RAMP1 TRHR ROCK1 KCNQ3 SRD5A1 NPC1L1 RYR2 CDK4 GDF11 DRD1 RET CA2 PDE4B KCNK2 TUBB2A KCND3 F10 DPP4 SCNN1B SYK FER CHRM2 REN ALK AHR PDE7A FOLH1 GUCY1A1 UGCG ATP1A4 IMPDH1 CDA FCGR3A TLR9 ITGAL CACNA1C PDE10A YES1 TBXA2R CACNA1B SLC18A2 RRM1 ITGB7 CALCB NDUFAB1 SERPINC1 NDUFB1 NDUFA2 GABRA1 KCNV2 SRC NDUFS8 CXCR4 PSMB5 NPR1 ADH1A KCNG4 KCNK10 IL6R HTR1F TNF FDPS HCRTR2 MT-ND6 HDAC4 DRD2 PIK3CD RYR1 SLC29A1 KCNH1 TNK2 POLD1 INSR MPL PTK2B NTRK3 CHRM1 NR3C2 ATP4A ATP1A2 BRAF CA1 GRIN2B HRH1 MT-ND2 ITGA4 HSD11B1 TYMP ROS1 PLAT PSMB8 CD3E HRH3 MAP2K1 GRIN3B DHFR RXRA ATP1A1 PSMA1 LCK ADORA2B ADH1C IL17RC DPEP1 TUBB1 ADRB2 TFRC KCNB1 GABRA4 SCNN1A TACSTD2 GRIA1 XDH PDE6D KCNV1 HTR2C SCN11A KCNK3 LTK TUBB4B ITGA2B ADA SLC12A1 CTLA4 RAMP3 IL1R1 KCNK9 FKBP1A GABRB3 CHRNB4 PTGS1 PPARG GLP2R CHRNA4 CYP11A1 KCNA10 CSF2RA IL2RG KCNG3 KCNA5 KCNB2 PTGER2 EDNRA NDUFC1 CASR IDH2 SCN5A
Column: 43856_2026_1749_MOESM8_ESM.xlsx-Sheet1-Unnamed_6

Genes (690): NDUFS2 F2 MPL MT-ND5 UGCG CYP11B1 GRIA2 HBA1 ABL1 HDAC11 TRPV1 ELANE MC2R C1R POLA1 FKBP1A OPRK1 KCNV2 KCNS3 HTR2B ALDH5A1 CCR5 BCR NTRK3 PTGER2 AR KCNH6 PDE5A HAO1 DDC CACNA1I ROCK1 SLC6A3 MC1R SCN2A TRPA1 ALK CD3G KCNK3 CACNA1G DGAT1 SSTR5 NDUFA8 KCNA1 GSR FGF23 TUBB1 GABBR2 NPR2 IL3RA HDAC9 TOP1MT GUCY1A2 GHR EGLN1 KCNS1 IL12A ATP4A SLC22A6 HTR2C KCNG3 PDE3B NFKB1 KCNB2 HCRTR1 SMO CACNA1B ANO1 HCAR2 CASR SLC12A1 GLRA1 F2R NDUFA10 SRC HTR1B IL6ST CCKBR GSK3B SLC6A2 PPARA HDAC2 ATP1B3 GRIN2C SLC6A1 ACE DRD1 SCN3A IL1B ITGB1 NDUFAF1 TYMP SCN9A IFNAR1 PNP HLA-A GRIK4 CXCR4 KCND3 AKR1B1 JAK3 KCNH4 ADRB1 APOC3 GRIN2A SV2A ABCC9 ROS1 PTK2 KCNQ5 PTGDR GBA1 TNNC1 FOLH1 DPEP1 CALM3 GABRA4 HDAC1 NOD2 S1PR5 PSMB5 TOP2A HDAC4 DRD3 LYN PDE4D IL11RA HPD CA2 MOCS1 SCNN1B EDNRB C5AR1 NDUFA6 NDUFA13 GSK3A PGA5 SCN10A TNFRSF8 VEGFB GABRG1 PDE6B RYR3 GLRB XDH GABRQ TLR9 SRD5A1 CHRM1 PIK3CA CSF1R PDE1B GRIN3A CLCN2 PPARG TOP2B FCGR1A KCNQ2 FYN JAK2 OPRD1 FOLR1 PRKCD TTR MSTN CYSLTR1 CYP3A7 CA4 COXFA4L2 AMY2A MAP2K2 SLC10A2 PARP1 PDE6C RRM1 SIGMAR1 KCNK10 SCTR MAP2K1 KCNA5 GRIA1 DNMT3A KCNC1 PDE4B MT-ND4L FSHR IL6 SRD5A2 PDE6A C5 TACSTD2 CHRND RAF1 NDUFS6 NDUFB8 KCNA4 LIPF HDAC6 IFNG HTR1D IL13 TEK KCNA3 GUCY1B1 KCNH2 SCN7A S1PR1 FDPS CALCR ERBB2 HCK S1PR4 C1S MT-ND4 HDAC8 KCNH1 KLK3 TBXA2R NDUFA2 GABRG2 ATP1A2 PTGER1 NDUFA1 CACNA1C DRD2 FCGR3A ADORA2A INSR FER RYR1 CA12 RAMP3 EGLN2 KCNV1 PDE7A IMPA1 MT-ND6 ALAS1 CYP2D6 KCNJ11 GRIN1 FGFR1 EPOR GLP1R IGF1R DPYD IL17RA CSNK1E NDUFS1 GABBR1 APP ADORA1 PARP3 PRSS1 CALCB CHRNA3 FGFR2 VEGFA HCN4 POLD1 HTR7 KCNC2 BRAF TNF PTGER3 BCL2 HDAC7 PTH1R NDUFV2 PDE8B MTNR1B PLAT TSHR KCNH5 NDUFV3 GUCY2C ATP1A4 GDF11 GABRB1 GRIK2 PDE3A NPC1L1 FES TPO MTOR HRH3 SLC5A2 TNFSF11 PTGS2 FGFR3 ADRA2B HTR2A CYP11A1 PIK3CG GPR55 ADRA1A HSD3B2 KCNA6 IFNAR2 PARP2 IMPDH1 KCNG1 GABRP TYMS RXRG TUBB PLG SLC29A1 CHRNE KCNH7 CACNA1S CHRNB1 PSMB1 AVPR1A NDUFA5 IL6R TUBB6 CD38 PPAT KLKB1 LTK SCN5A NDUFB6 TYR CACNA2D1 BTK GAA HDAC10 MC4R ABCA1 P2RY12 HTR1F ATP1A1 THRB MME CHRNA1 PSMA1 HCN3 NDUFC1 MGAM GHSR EPHA2 TXNRD1 KCNS2 GPR119 KIT NDUFAF2 CACNA1D REN SLAMF7 ITGB3 SCN4A TH NDUFA12 MS4A1 CALCRL ADH1C AVPR1B NDUFS5 KCNC4 HRH2 PDE4A PKLR VDR NDUFA3 MAOA GRIN2D VKORC1 IL23A CALM2 SSTR4 SLC12A2 DPP4 NISCH FCGRT IMPDH2 TNK2 RAMP2 SCNN1G NECTIN4 GABRA5 CA9 KCNH8 PDE10A RARA COMT HCN2 NGFR PMEL HTR4 SLC10A1 CDK4 NDUFA7 LAG3 MAPT MET PDE4C HMGCR CSF2RB KCNB1 MAOB YES1 PAH TLR7 TUBB2B ESR1 ABAT P2RX3 PRKAA1 F3 PTGFR HTR1A FLT1 BDKRB2 CCKAR GABRB2 TUBB8 PTGER4 CHRM2 GABRB3 SLC12A3 PDE2A IL17A ADRB2 FNTB GRIA3 KCNA2 NDUFB3 TAAR1 CCR4 HSD11B1 HCRTR2 NR3C1 TUBB4A MTTP LCK BCHE CHRNG NPR1 GABRG3 RXRA TRPM8 IGF2R ALDH2 DHFR SSTR2 SLC22A8 EDNRA IL4R ATP4B ITGAL HRH1 GRIN3B SCN11A KCNG4 CRHR1 CA7 AVPR2 COXFA4 KRAS CSF3R SLC18A2 PDE8A GRIK5 EGLN3 TRHR TPSAB1 KCND1 EZH2 KCNA10 DIO1 NDUFA11 GABRD CD19 ESR2 F10 SLC9A3 CRBN NR3C2 GART PTGIR GRIA4 CALCA CACNA2D2 AHR PDGFRB NR1H4 GUCY1A1 MYH7 GABRA6 IDH1 CD52 P2RY2 NDUFAF3 POLE GRIK3 GABRA2 MT-ND1 AGTR1 DHODH KCNQ4 PNLIP MT-ND2 GABRE GNRHR PDE1C HCN1 ATP1B1 CTLA4 GABRA3 CD3D HDAC5 OXTR UMPS PDGFRA SOST CTSL ITGB7 ADA KCNK18 CDA PDE6D NDUFS8 TFRC DNMT1 NDUFB7 NDUFB2 ATP1B2 IL2RG ADRA2A KEAP1 IL2RA IL1R1 NTRK1 CA1 CYP3A5 CD80 VWF TUBB4B NDUFA9 HTR3A CFTR ADORA2B ADRA1B MT-ND3 KCNQ3 GHRHR ADH1B CNR1 CD274 CHRNB2 PGF SSTR3 XPO1 ERBB4 SYK CD33 HDAC3 TUBB2A ANGPTL3 ACLY RYR2 FLT3 ITGA2B TUBB3 FGFR4 IL17RC KCNH3 GABRA1 SCN8A IL2RB IDH2 GLA CHRM4 ITGA4 CDK6 PCSK9 PDE6H NDUFV1 KCNC3 THRA CD22 PTGS1 TPH1 CYP3A43 CHRM5 NDUFB4 NDUFS7 PIK3CD SLC5A1 KCND2 SLC22A12 CD3E PTK2B ADH1A SCN1A TACR1 ODC1 EPAS1 NDUFB5 GRIN2B NDUFAB1 RARB KCNF1 ROCK2 TNFRSF17 KCNK2 PDE6G NDUFS4 CD2 CD79B CYP3A4 IL12B NDUFB10 SLC6A4 RAMP1 SELP SNAP25 CSF2RA SSTR1 ALOX5 FNTA LEPR FLT4 TNFSF13B NDUFB1 PSMB8 IL5RA RET SLC22A11 MTNR1A FXYD2 ITGB2 PDE7B JAK1 NDUFAF4 S1PR3 PPIA ERBB3 SERPINC1 IL5 CYP17A1 ADRA2C KCNMA1 IL17F PSMB2 PGR GRIK1 KCNK9 ATP1A3 DMD NTRK2 PDE1A KDR CYP19A1 CHRNA4 C3 CD86 TSLP CHRM3 ITK KCNQ1 ANGPT2 ADRA1D ACHE KCNA7 NDUFS3 GCGR RRM2 TYK2 IL1RAP KCNG2 CPS1 NDUFB9 CD4 NDUFB11 NDUFC2 ABCC8 CALM1 PDCD1 TOP1 RXRB GLP2R OPRM1 SCNN1A CHRNB4 RARG ADRB3 CACNA1H EGFR
Column: 43856_2026_1749_MOESM10_ESM.xlsx-Sheet1-Supplementary_Data_3_Summary_of_direct_and_indirect_imageable_targets

Genes (709): INPP5F MME TNFSF13B HCRTR1 PAX9 CYSLTR1 SSTR3 LRRC10 HDAC5 KCNS1 MAOA IL5RA GABRG1 ADRB1 PAH GABRA5 ADA NDUFV3 EPOR MC4R CALCR NDUFAF1 RXRA HDAC8 AGTR1 CYP19A1 TNK2 TRIM3 HDAC6 SLC5A2 RXRB CACNA1D HDAC2 AVPR1A ROS1 CYP11B1 NDUFB1 KCNG1 EPHA2 ACHE NDUFV1 ALOX5 NDUFA12 HRH2 THRA CDK4 PDE4C COXFA4L2 TSHR TPSAB1 P2RY12 PDE6D RAMP3 IMPA1 TUBB2B NFKB1 CALCRL ITGA4 GRIK1 PGA5 MAOB ALAS1 TUBB8 CD4 SLC29A1 CYP3A4 IL12A NDUFB10 ADRB3 ADORA1 PDE1A FCGRT ERBB2 ATP1B1 HCAR2 KCNQ5 CEMIP2 PDE6B CD274 TPO UBE2J1 HDAC1 ATP1A4 IL2RG MC1R ALDH2 GRIA2 CFTR GRIN3A MAP2K1 CD3E SRC SELENOM TUBB4B GK GRIN2C C5 HPD PDCD1 ISCA1 CALM2 CALCA PDGFRA HDAC4 ADRA2C GUCY1A2 PSMB8 ADORA2B NDUFB5 NDUFA5 TAOK3 HDAC9 ZNF277 CD33 GRIN1 SLC12A2 IL3RA TRPM8 GRIN2B LCK CA7 XDH ITK GAA ALPK2 MS4A1 RARB PDGFRB TYMS TYMP TNF DRD1 FGFR3 ACE NPR1 DGAT1 GUCY1B1 PDE8A GRIA1 KCND2 REN HTR2A GRIK3 SCN8A KCND1 CSF2RA RET CRBN BRINP2 KCNK10 GABRP PTGIR SLC12A1 P2RX3 DRD3 PTGS2 NDUFS6 TNNC1 KCNS2 ATP1A2 NDUFV2 CTLA4 EGLN3 PKLR IL13 NDUFB6 HDAC11 ITGAL SNAP25 GABRB3 TPH1 CYP3A43 OPRM1 CHRNE ACLY GNRHR GHRHR SCN3A KCNQ1 GABRA2 SLC18A2 SCNN1B ABL1 CD22 DNMT3A GABRB1 CA12 PTGDR FLT3 EDNRA SLC6A1 CSF3R CD2 SFT2D1 OPRK1 DIO1 KCNQ2 GRIK2 CA2 INSR GLA GABRB2 F3 ATP4B KIT MTNR1A ADRA1A SV2A HSD3B2 ALK HPX NTRK3 NDUFA7 SCN4A PIK3CD KCNC4 KCNG2 POLA1 C1R SCN5A DHODH CACNA1S GLP2R HMGN2 ANO1 IMPDH2 GABBR1 FGFR1 ATP1A3 NDUFA13 RARG FES SSTR2 CA9 CACNA1G BDKRB2 SERPINC1 FCGR3A EGLN2 SMO KLK3 CD79B GLP1R KCNH1 KCNB1 FER PIK3CA PDE4A HCN1 MAGEB3 KLKB1 CD38 GHSR TLR7 PLG DNMT1 GUCY2C VDR ATP1B2 EGLN1 NDUFC2 PARP3 PGF BRAF IGF2R TOP1 SCTR KCNK9 NDUFC1 THRB GPR55 ZNF358 CACNA1C ADRB2 ERBB3 AVPR2 KCNH2 IL17F TYR KCNA4 CLCN2 TXNRD1 KCNH5 IDH1 PPIA SLC5A1 GABRA4 KCNC2 CD19 CHRNA4 SLC22A11 IL5 ODC1 NDUFA6 HSD11B1 JAK2 CD3D TUBB OPRD1 NDUFAF3 LYN PDE7A RXRG KCNA5 FOLR1 SCNN1A VKORC1 CCKAR KCNA1 TACR1 MYH7 HCN4 FSHR CHRNA1 CYP11A1 NDUFB11 PDE4D F2 CYP17A1 ZNF521 GRIA3 CHRNB1 PMEL ALDH5A1 HTR1D TOP1MT RRM2 PDE1C PPARA CSF1R NECTIN4 KCNQ4 CTSL HTR1F GJC2 CRHR1 HRH3 SIGMAR1 ITGB7 GUCY1A1 GOLM1 KCNH8 PTGER3 AR ADRA1D AGTPBP1 NDUFA3 PDE7B HAVCR2 TLR9 HTR1A NDUFS5 IFNAR1 DPP4 TOP2B SLC12A3 HCK CDA PRKCD HTR4 CNR1 GABRE IMPDH1 SLC22A6 VEGFB LIPF SSTR4 NDUFA1 MAPT CCR5 PARP1 SCNN1G TYK2 NDUFB7 HBA1 CACNA1B RRM1 CPS1 NDUFS7 TBXA2R SLC6A2 IL6 ANGPT2 S1PR1 NDUFS8 CHAMP1 FGFR2 IL4R CSF2RB IL2RB TNFRSF17 HTR7 CHRNB2 GSK3A KRAS GABRG3 HCN3 PTGFR TRPV1 FOLH1 ABCC8 BCL2 ROCK2 CHRM1 GRIN3B NDUFS2 HRH1 MOCS1 IL23A CHRNG ABCA1 KCNQ3 SRD5A1 NR3C1 HTR3A CDK6 PSAT1 CYP3A7 NDUFAF2 IL17RC IDH2 ATP1A1 NDUFA8 ITGB3 IL17RA GRIA4 HCN2 KTI12 S1PR4 TUBB3 ADRA2B ESR2 PPAT GABRA3 KCNS3 BCR HDAC10 SCN11A IFNAR2 OXTR SLC10A1 SLC22A12 CXCR4 XPO1 FLT4 FGFR4 FNTA ROCK1 CHRM3 JAK3 POLD1 KCNK2 HMGCR GART CASR KCNH6 EPAS1 GRIK4 PCSK9 SCAMP5 FCGR1A CACNA1I PTGER2 LAG3 GABRQ PGR FOXJ3 TACSTD2 TTR SLC22A8 NDUFA10 GABRG2 PDE5A APOC3 KCNF1 FKBP1A ERBB4 ELANE RARA PTGER4 CYP2D6 CHRNB4 ITGB2 NTRK2 IL6ST PDE6H SSTR5 KCNMA1 ESR1 ABCC9 GRIN2A GABRA1 PARP2 MTOR SSTR1 TUBB4A KCNA2 IFNG PTGER1 BCHE DPEP1 CHRM2 SLC9A3 EGFR ENTREP1 KCNH3 PSMA1 CACNA1H PDE1B OPA1 GRIK5 MPL TUBB1 SRD5A2 PIK3CG SOST PTGS1 CHORDC1 TNFRSF8 SLAMF7 NDUFA9 MTTP MGAM PDE4B NDUFAF4 CSNK1E NDUFS4 IL1RAP GSK3B DRD2 GDF11 CD86 CA4 PDE6A HDAC7 PNP NDUFAB1 CA1 CACNA2D2 FYN CALCB VEGFA RYR2 NDUFB4 AKR1B1 ADH1A RAMP1 IL6R PDE2A HTR2C IL2RA ADRA1B CCKBR KCNA3 PTH1R KDR TUBB6 GRIN2D DPYD IL1B TSLP GABRD RYR3 NR3C2 KEAP1 SUCNR1 HTR1B NGFR TFRC CD247 F10 KCNV2 LTK PLAT SELP SCN1A HDAC3 VWF NDUFB2 GLRB AMY2A KCNC3 GHR COXFA4 MAP2K2 S1PR5 CALM3 P2RY2 SYK POLE KCNV1 CYP3A5 ITGB1 SLC6A3 ADH1C PDE8B SCN7A SLC6A4 NDUFA2 ITGA2B APP LRIG2 KCNB2 KCNG3 NDUFS1 ADORA2A C3 GRM3 IL11RA RAF1 EZH2 CD80 CHRND IGF1R SCN2A TOP2A NDUFA11 HAO1 MET NTRK1 PTK2B PPARG FDPS CHRNA3 JAK1 C5AR1 ABAT CD3G PRKAA1 LEPR KCNJ11 CHRM5 KCNK3 ANGPTL3 RYR1 SLC10A2 AVPR1B KCNH4 EDNRB ATP1B3 DMD SCN9A NR1H4 ADAM19 TNFSF11 KCNA7 TUBB2A NDUFB8 GCGR ADH1B TRPA1 GABRA6 PNLIP S1PR3 FLT1 DENND4B ATP4A MSTN CCNJL PDE3A CHRM4 CCR4 FNTB ADRA2A STYXL2 YES1 PDE10A NPC1L1 CALM1 C1S PSMB5 NDUFB9 F2R GSR UMPS KCNC1 NDUFS3 UGCG PRSS1 PSMB2 KCNH7 IL12B IL1R1 PTK2 PDE6C NPR2 DDC CD52 NISCH CACNA2D1 HTR2B COMT PSMB1 AHR BTK DHFR RAMP2 FXYD2 NDUFB3 TEK HLA-A GABBR2 PDE6G PDE3B MC2R KCND3 TH NOD2 ARHGAP11A
Column: 43856_2026_1749_MOESM10_ESM.xlsx-Sheet1-Unnamed_3

Genes (246): P2RY11 PTDSS1 CHRNG F3 AKT1S1 REN GARS1 TOP1 AVPR1A MRGPRD ACAT1 GGT7 EPX DHDH IL2RG ITGA2B ACE CCKBR PDE2A SLC43A3 HSPA14 ALPP MYH11 ICAM1 AMHR2 GYS2 EZH2 PCNA LGALS1 EDNRB SLC36A4 MYH8 ITGB8 NDUFB9 KRT6B GRIA1 ERBB3 GRM1 GSK3A FLRT1 TNKS2 ADORA2B FGB PARP1 AMBP CPT1C GRIN3A TELO2 KDR GRM5 GHR PRKD1 PTK2 CACNB4 MYO7A CHRM1 FGFR3 MMP16 GRM2 KLK2 CD22 MYO7B MMP7 PDE5A DARS2 PTGDS CASP4 PLK1 FPR3 FARSA GABRA4 SLC44A3 GABRB3 IL2RB RYR1 C1QBP NDUFS5 KRT86 ATR CASP8 ATP5F1B SLC16A10 H2AX GCK KIT MBP TNFRSF12A ALOX12 MLST8 FUT4 CHRNB2 CSNK1A1 TNN TSHR PTGS1 GRIN2C TGFB2 IFNAR2 ITGB6 HTR4 FGFR1 MYH14 NTRK2 MYO1G ITGA7 ITGA5 TDO2 NLRP3 NUCLEOLIN ABCC8 MAPK1 ALK ESR1 KRT85 HDAC2 WDR48 TGFA CEACAM6 CHRM3 TLR4 HTR1D PARP6 PKN2 PRKD2 FPR1 AARS1 FLT4 PARP3 ALAD HSPA12A HRH3 CD5 ABCC5 PTGER4 SLCO3A1 KRT28 HK1 ABCC6 RXRB FN1 PRKCA TOP2A HTR2B IFNAR1 MYO5A NECAB2 GRK3 AGTR1 HTR3C MED29 NDUFAB1 ITGB4 SLC5A7 L1CAM MYO1F ASGR2 NDUFS6 ANPEP NDUFA8 ERBB2 EGFR SLCO1A2 GRM6 KLK3 CA1 AVPR1B GSTM3 RRM2 SLC6A9 HTR3B HSP90AB1 PSCA TUBB3 TOP2B B3GAT1 TMEM97 CXCR1 HSPA5 HARS1 SLC16A7 SLCO2A1 IL1R2 P2RY2 RICTOR TK1 GHSR FLT1 NARS1 NARS2 CACNA1A CASP7 MUC4 ITGA3 P2RY8 SLCO1C1 MYO9B ILF3 GSK3B SLC16A2 PLAUR CHRNA3 CD27 OVGP1 FGA NELL1 PCYT1A ALB NR1H2 SSTR1 RPSA HSPA2 CLEC14A LMNA HCAR2 ITGAM FOLH1 CHRNB3 EPCAM PARP14 GLUL SLCO2B1 TRAP1 CLDN4 FARS2 CD8A PRR5 KL PDGFRA SCN5A CIP2A TNFRSF1A CHRM4 CACNA2D2 AHR ITGAL BIRC5 NDUFB8 TNFRSF17 MYH10 MUC16 HSPA9 TYMS GUCY2C ENG SSTR3 PKM
Column: 43856_2026_1749_MOESM10_ESM.xlsx-Sheet1-Unnamed_6

Genes (64): KCNH4 KEAP1 KCNC1 KCNA1 KCNH6 S1PR5 KCNA7 KCNH3 S1PR4 GPR55 KCNH7 KCND1 KCNC3 KCNA10 SCN1A SCN11A SCN3A S1PR3 KCND2 GRIK4 KCNG1 KCNQ1 KCNB1 KCNQ2 DHODH SCN10A KCNA4 KCNA5 KCNH5 CA12 SCN2A SCN8A CACNA1H ALDH5A1 KCNG4 KCNS2 SCN7A IMPA1 KCNQ3 GRIK3 SCN9A KCNC4 KCNH2 KCNF1 KCNQ4 KCNS1 KCNH8 KCNG3 KCNG2 KCNA2 KCNQ5 CACNA1I KCNV2 CACNA1G KCNC2 KCNB2 KCND3 ABAT GRIK5 KCNH1 KCNS3 KCNV1 SCN4A KCNA6
Column: 43856_2026_1749_MOESM11_ESM.xlsx-Sheet1-Supplementary_Data_4_tracers_indirectly_imaging_the_brain_disease_drug_targets

Genes (45): SLC16A10 ESR1 ALOX12 ERBB3 ERBB2 ACE FARS2 CASP8 CACNA1A NDUFAB1 FGFR1 PARP3 MYH10 L1CAM FARSA MYO1F IL2RG CHRM3 ITGA2B GHR GABRA4 HSPA12A MMP16 MYO7B ACAT1 HTR4 PTGER4 KLK3 PRKD1 IL1R2 GRM5 GSK3B CPT1C CACNA2D2 ABCC8 PARP1 SLC44A3 ABCC6 CHRM4 PRKCA FGA MMP7 ADORA2B CCKBR CACNB4
Column: 43856_2026_1749_MOESM11_ESM.xlsx-Sheet1-Unnamed_1

Genes (71): SCNN1A PDE3A FXYD2 FCGRT PDE6C FKBP1A SCN4A PDE6B SCNN1G CALM2 PDE1B SLC12A1 SCN10A TNNC1 KCNJ11 TUBB2B CYP2D6 PCSK9 SCN11A SCN8A HCN1 TUBB SCN2A ATP1B3 HCN4 CALM3 SERPINC1 KCND3 PDE1A IL6ST VWF VKORC1 KCNH2 C5AR1 SCN7A PLG RARB HCN2 F2 PDE3B ROCK1 SCN9A TUBB4A GUCY1A2 KCNA5 TUBB4B ROCK2 GUCY1B1 CALM1 F10 TUBB6 PDE6H NPR1 SCN1A PDE6D HCN3 RYR2 PDE8B PPIA PDE1C TUBB2A ACLY PDE8A SCN3A SLC12A2 PDE7B SCNN1B PDE6G PDE6A GUCY1A1 CACNA1H
Column: 43856_2026_1749_MOESM12_ESM.xlsx-Sheet1-Supplementary_Data_5_tracers_indirectly_imaging_the_cardiovascular_disease_drug_targets

Genes (75): GLUL ACE PSCA AHR FLRT1 MYO1F RXRB PDGFRA KIT ITGB6 REN MYO7A GSTM3 SLC5A7 PLAUR PKM HTR3B IL2RG AARS1 TDO2 PARP6 OVGP1 SLC16A2 ITGB4 GARS1 TGFA TNFRSF1A SLC16A7 MAPK1 GABRB3 FN1 PKN2 AVPR1A RYR1 P2RY11 MRGPRD NDUFS6 ALAD ITGAM F3 NARS2 HSPA2 NARS1 SLCO2B1 MUC16 ITGA7 MYO9B GRIN3A HCAR2 KRT86 SCN5A CACNA2D2 SLC6A9 PDE5A FLT1 AVPR1B HK1 SLCO1C1 GCK TGFB2 GRK3 CLEC14A CSNK1A1 HTR1D ABCC5 IFNAR1 TOP2B SLC36A4 FUT4 ATR CEACAM6 GHSR ITGB8 HARS1 AGTR1
Column: 43856_2026_1749_MOESM12_ESM.xlsx-Sheet1-Unnamed_1

Genes (48): FLT3 FCGR3A CDK6 CDK4 FKBP1A POLD1 TUBB2A CASR TUBB4A TUBB2B TOP1MT RET TUBB8 UMPS DHFR PTK2B POLA1 CYP11A1 CD3G THRB CYP17A1 RARB GART GSR LCK CTLA4 THRA ERBB4 ITK TEK TUBB1 KRAS BRAF FES RRM1 FDPS CD3E TUBB POLE DPYD TNK2 TACSTD2 PMEL RARG TUBB4B RAF1 LAG3 TUBB6
Column: 43856_2026_1749_MOESM13_ESM.xlsx-Sheet1-Supplementary_Data_6_tracers_indirectly_imaging_the_oncology_drug_targets

Genes (98): TUBB3 PDE2A ITGAL FGB NDUFB9 EZH2 GGT7 GRIN2C CD5 PTGDS PKM SLC43A3 HRH3 NECAB2 GRM6 FARSA AKT1S1 CHRNB2 AMHR2 GRM1 PRR5 CLDN4 ITGA7 MYH8 ITGA5 GRM2 KRT28 KL PLK1 AMBP FPR3 CD8A NELL1 PTDSS1 HDAC2 ESR1 CCKBR TOP1 CXCR1 TRAP1 SLCO1A2 B3GAT1 ALK ITGA3 ATR MED29 IFNAR2 TOP2B LMNA LGALS1 CHRM1 ITGB8 HSPA5 EDNRB SLCO3A1 TNN HTR3C KRT6B NDUFA8 PARP1 ILF3 FLT4 IL2RB TOP2A RICTOR TNFRSF1A ALPP CIP2A TNKS2 PCNA KRT85 NARS2 HSPA14 MYH14 ADORA2B ASGR2 PARP14 NUCLEOLIN ALB GRIA1 NTRK2 CHRNB3 CHRNG HSP90AB1 BIRC5 TYMS PCYT1A ANPEP NDUFB8 SSTR3 H2AX TK1 TNFRSF12A NLRP3 PRKD1 ENG RRM2 PTK2
Column: 43856_2026_1749_MOESM13_ESM.xlsx-Sheet1-Unnamed_1

Genes (340): NDUFA7 NTRK3 GABRP GRIN1 PTGER3 MTNR1B SRD5A1 ADRB3 PDE10A NDUFB10 CHRNA3 ABCC9 MET TBXA2R CCR5 GRIA1 PTGS1 KIT S1PR1 AR SRD5A2 CTSL PDCD1 CD52 ESR1 CHRND EDNRA CHRM4 FOLR1 ATP1A1 RXRA PIK3CD PTGDR ITGAL ATP1A2 HDAC1 CYSLTR1 CHRNA1 FGFR2 CHRM5 TYMS PTGER2 KLK3 GRIN3A GABRB2 GRIA2 PIK3CA HRH3 CHRM2 ACE CHRNB1 GABRA1 NDUFS6 HTR2C CD38 HDAC8 IDH1 NDUFB11 DPP4 IL2RB GRIA3 IL6R PDE7A IL11RA FSHR KCNA3 NDUFAB1 ADRA2C SLC22A6 ATP1A4 ATP1A3 FGFR1 IFNAR1 TOP1 ADRA2A SSTR4 GABRA4 TTR CA9 NDUFA5 HDAC2 NDUFA2 TSHR CA1 BDKRB2 TACR1 TUBB3 C3 ESR2 ADORA1 ACHE EZH2 CHRM1 HTR1A TAAR1 PGF GABRA5 CA2 NDUFA11 GNRHR ADORA2B TOP2A PARP1 RARA HRH2 APP HCRTR1 GUCY2C MTNR1A CALCRL PTGER4 ADORA2A CA4 ADRA1A CACNA1C MYH7 GHR ALK ITGB2 CSF1R CD22 MC2R NDUFB4 GABRA3 CYP3A4 F2R GABRG3 PLAT KDR PGR SSTR5 CHRNB2 SLC5A2 ERBB2 TNFSF13B IL2RG CHRNB4 HSD11B1 SV2A HRH1 XDH CCKBR PDE4C NDUFA10 CACNA1B NDUFA8 SLC6A2 SIGMAR1 RYR3 HTR2B CCKAR MAOA NDUFB5 PDE4B OPRM1 GRIA4 IGF1R NDUFA1 GABRQ OPRK1 CD274 NDUFS1 NDUFS4 COMT GLP1R RYR1 P2RX3 ADRB2 GABRG2 RRM2 GRIN3B HTR1D NDUFV1 AGTR1 SLC6A3 CHRNG NDUFA3 DRD1 PTGFR PTGIR DRD2 RXRG MS4A1 NDUFV3 HTR1B CACNA1D HCRTR2 PARP3 HCAR2 NDUFS8 CXCR4 TYMP NDUFA6 GABRB3 ADRA2B NDUFV2 RXRB GABRD TNFRSF8 PPARA GRIN2A PDE4D GSK3B NDUFB3 ABL1 HDAC3 NDUFB8 GRIN2D OXTR SLC18A2 NDUFB6 FOLH1 NDUFB1 GABRA2 GABRE AVPR1A TNF ITGB7 PTGER1 NISCH GRIN2C NDUFB9 GABBR2 PRKCD IL1R1 P2RY2 NDUFS7 CACNA2D1 PDGFRB SLC6A1 EGFR PDE4A SELP FLT1 BCL2 CYP19A1 ADRA1D NDUFB2 NDUFS5 HMGCR NDUFS2 INSR F3 NDUFS3 REN ITGA2B HTR1F ATP1B1 CHRM3 NR3C1 TRPV1 MAPT ADRB1 CACNA1S VEGFB ITGB1 TOP2B NDUFC1 PDE2A PDGFRA GABRG1 PPARG CHRNE SCN5A OPRD1 PIK3CG MAOB DDC SSTR3 VDR GRIN2B ERBB3 TFRC ATP1B2 EPOR NDUFA9 HDAC6 AVPR1B ITGB3 CYP11B1 GABBR1 PTGS2 ELANE EDNRB CACNA2D2 AHR ROS1 IGF2R CNR1 DRD3 SSTR2 NDUFB7 VEGFA MTOR MAP2K2 FLT4 RAMP1 NDUFA13 MC1R GABRA6 TNFRSF17 GRIK2 NOD2 CD4 MAP2K1 P2RY12 GABRB1 SLC29A1 NGFR MME FGFR3 HTR3A CD33 ADRA1B IL2RA HTR2A BCHE NDUFA12 IFNAR2 PTK2 CRHR1 AVPR2 MC4R SLC6A4 SSTR1 NTRK2 GRIK1 HTR7 ABCC8 NTRK1 PARP2 NR3C2 GHSR HTR4 NDUFC2 PDE5A ITGA4 CHRNA4 GSK3A SLC22A8
Column: 43856_2026_1749_MOESM15_ESM.xlsx-Sheet1-Supplementary_Data_12; 43856_2026_1749_MOESM15_ESM.xlsx-Sheet1-Unnamed_4; 43856_2026_1749_MOESM15_ESM.xlsx-Sheet1-Unnamed_10; 43856_2026_1749_MOESM15_ESM.xlsx-Sheet1-Unnamed_14; 43856_2026_1749_MOESM15_ESM.xlsx-Sheet1-Unnamed_19; and 2 more

Paper: PMC13745577
